Paper: PMC11401216
Source: Rummagene, which extracts columns of genes from supplementary tables. Genes are given as human symbols even where the study used another organism, and not in the table's order.

Column: mmc1.pdf-13-Unnamed_0; mmc7.pdf-36-Unnamed_0
Genes (21): AZI2 BNIP3 GBP1 GBP3 IFI44L IFIT1 IFITM1 IFITM2 IFITM3 IFNB1 IRF1 IRF2 IRF9 ISG15 MOV10 NT5C3A PLSCR1 PMAIP1 RTP4 STAT1 STAT2

Column: mmc1.pdf-14-Unnamed_0; mmc7.pdf-37-Unnamed_0
Genes (26): APOL1 AXL B2M C1R CSF1 FGR HLA-B HLA-C HLA-E IFI35 INAVA N4BP1 NOD1 NOD2 OPTN RELB SERPING1 SLC15A3 STYK1 TLR1 TRIM14 TRIM21 TRIM26 TRIM35 TRIM38 TRIM6

Column: mmc2.xlsx-Sheet1-Table_S11
Genes (1755): AAMDC ABCC1 ABCC2 ABHD1 ABHD12B ABHD4 ABR ACADL ACAT1 ACAT2 ACBD7 ACKR2 ACP4 ACRBP ACRV1 ACSBG1 ACTA1 ACTB ACTN2 ACTR2 ACTRT3 ACVRL1 ADAM8 ADAMTS6 ADAP2 ADGRG6 ADH5 ADHFE1 ADI1 ADM5 ADORA1 ADRB1 AFF2 AFG2A AGAP4 AGAP6 AGAP9 AGO2 AHCY AIF1L AIPL1 AKAP17A AKAP3 AKR1B1 ALB ALDH1A1 ALDH4A1 ALDOB ALLC ALPG ALPK3 AMACR AMDHD2 AMN AMN1 AMOTL2 ANAPC11 ANGPT1 ANKAR ANKDD1B ANKHD1-EIF4EBP3 ANKLE1 ANKRD1 ANKRD40CL ANKRD63 ANKRD7 ANPEP ANXA2 AOC2 AOC3 AP1S1 AP2M1 APH1B APLP2 APOBEC3B APOD APOE APOL1 APOL6 AQP1 AQP3 ARHGAP39 ARHGAP9 ARHGEF10L ARHGEF28 ARID1A ARID2 ARID4B ARK2C ARL9 ARLN ARPC5 ARRDC3 ART5 ARTN ARV1 ASAH1 ASL ASPDH ASPRV1 ASXL3 ATAD5 ATCAY ATF3 ATOX1 ATP1A4 ATP1B1 ATP1B2 ATP1B3 ATP2A1 ATP5IF1 ATP5MC1 ATP5MC3 ATP5ME ATP5MF ATP5MJ ATP5MK ATP5PD ATP5PF ATP6V0E2 ATP6V1B1 ATP6V1F ATPSCKMT ATR ATRAID ATRIP AVIL AVPR2 AXIN2 B2M B3GAT1 B3GNT3 B3GNT4 B3GNT7 B4GAT1 BACH2 BAD BANF1 BASP1 BBOX1 BCAP31 BCKDHB BCL6B BCO1 BCO2 BDP1 BECN2 BEND3 BEST2 BEX3 BEX5 BGLAP BICDL2 BICRA BID BLVRA BNIP5 BOLA1 BOLA2B BOLL BRD1 BRD2 BRME1 BRPF1 BSG BST2 BTD BTN3A1 BTN3A3 BUD13 C11orf71 C11orf98 C12orf57 C14orf132 C16orf86 C19orf18 C19orf81 C1GALT1C1 C1QTNF12 C1RL C1S C1orf162 C2CD3 C2orf42 C2orf66 C2orf81 C7orf25 C8orf48 CA14 CABP4 CACNA1B CACNA1C CACNA2D3 CACNB2 CACNB4 CALB1 CALML4 CALR CAMSAP3 CAPS2 CAPZB CARD14 CARD6 CARD9 CARHSP1 CASQ1 CASS4 CATSPERD CAV1 CC2D2B CCDC116 CCDC121 CCDC13 CCDC167 CCDC177 CCDC24 CCDC30 CCDC40 CCDC66 CCDC68 CCDC81 CCKBR CCNA1 CCNB1IP1 CCND1 CCND3 CCNI2 CCNL1 CCNP CCPG1 CCR4 CD101 CD14 CD164 CD200R1 CD226 CD24 CD59 CD63 CD7 CD74 CD82 CD9 CDC25A CDC42EP2 CDCP1 CDHR5 CDK2 CDK5 CDK5R1 CDKL2 CDKN2A CDNF CDPF1 CEACAM19 CEACAM20 CEMIP CENPM CENPQ CENPW CEP162 CEP19 CEP295 CEP85L CEP95 CETN2 CFAP157 CFAP251 CFAP418 CFAP43 CFP CHCHD7 CHD1 CHD2 CHD7 CHD9 CHRFAM7A CHRM3 CHRNA10 CHST3 CIB1 CILP CIMIP5 CISD1 CKMT1A CKS1B CLDN1 CLDN15 CLDN5 CLEC11A CLIC2 CLIC4 CLK1 CLK2 CLK4 CMKLR2 CNBD2 CNFN CNIH2 CNOT4 CNR2 CNTF COA3 COG3 COL14A1 COL20A1 COL2A1 COL6A5 COL8A2 COLQ COMMD1 COMMD4 COMMD9 COPS2 COPS3 COPS6 COPS9 CORIN CORO1B CORT COX14 COX5B COX6A1 COX6B1 COX6C COX7A2L COX7C COX8A COXFA4 CPA2 CPE CPEB3 CPLANE2 CPLX2 CPNE5 CPNE7 CPO CPVL CRACDL CRACR2B CRB3 CREB5 CREBBP CRIP1 CRLF1 CRTAC1 CRYBB2 CRYZ CSF1 CSKMT CSNK2A3 CSRNP1 CST3 CSTA CSTF3 CT55 CTF1 CTNND2 CTSD CTSV CTSW CTTNBP2 CUBN CUEDC2 CXCL1 CXCL10 CXCL11 CYB561D2 CYB5D2 CYB5R2 CYBA CYCS CYP11A1 CYP1A2 CYP1B1 CYP27B1 CYP2C18 CYP2E1 CYS1 DAPP1 DAZAP2 DBI DCAF11 DCAF4L1 DCUN1D3 DCXR DDAH1 DDX20 DDX31 DDX55 DDX60 DENND2A DES DGKD DGUOK DHFR2 DHX36 DHX58 DIAPH3 DIDO1 DIO2 DIP2C DIPK2B DISP1 DLD DNAAF1 DNAAF11 DNAAF3 DNAH1 DNAH10 DNAH12 DNAH17 DNAH2 DNAH3 DNAJA4 DNAJB13 DNAJC27 DNAJC8 DNASE2 DNHD1 DNPH1 DOCK3 DOCK8 DPM3 DPP3 DPP9 DQX1 DRC10 DRC11L DRC12 DRC9 DROSHA DTX3L DUSP1 DUSP10 DUSP16 DUSP18 DUSP5 DUSP8 DYNC2LI1 DYNLL1 DYNLRB1 DYRK1A E2F3 EAF2 EBP ECHS1 ECM1 EDNRB EEF1A1 EEF1AKMT1 EFCAB13 EFCAB8 EFNB3 EGF EGFLAM EGR1 EGR3 EIF2AK2 EIF2AK3 EIF2S1 EIF4B ELAC1 ELAVL3 ELP6 EMC10 EMC2 EMC4 EMILIN1 EMILIN2 ENPP2 ENSA ENTPD8 ENTREP3 EPB41L2 EPC1 EPCAM EPHX1 EPHX2 EPHX3 EPSTI1 ERAP2 ERC2 ERCC1 ERCC6L2 ERLIN2 ERVW-1 ESRRB ESX1 ETFA ETFB ETNPPL ETV7 EVPL EXD3 EXOSC4 EXTL1 EYA1 FAAH FADS2 FAM107B FAM153A FAM162A FAM171A1 FAM184B FAM193A FAM209A FAM229B FAM241B FAN1 FBLN2 FBN1 FBXO2 FBXO38 FBXW10 FBXW7 FCGR1A FCGRT FDFT1 FER1L5 FER1L6 FERMT3 FGD3 FGD5 FGF17 FGF8 FHDC1 FHIP2A FITM2 FKBP1A FKBP3 FLACC1 FLCN FLRT1 FLVCR2 FMO4 FMO5 FNBP4 FNDC10 FNDC11 FNDC7 FOS FOSB FOSL1 FOSL2 FOXC2 FOXJ3 FOXO3B FRMD1 FRMD3 FRS2 FSCN3 FSD1L FTH1 FUT3 FXYD6 GABBR2 GABRR2 GALM GALNT5 GAN GANAB GAPDHS GARIN1A GARIN5A GARNL3 GASK1A GCDH GCM1 GCNA GCNT4 GDPD3 GFY GGH GGN GINS3 GJA3 GJC1 GJC3 GJD3 GLIS3 GLMP GLRX GLRX2 GLT8D2 GLYAT GNA14 GNG11 GNG2 GNG3 GNG7 GNRH2 GOLGA6A GOLGA6L7 GOLGA8H GOLGA8J GOLGA8K GOLGA8N GOLGA8T GON4L GPATCH1 GPATCH2 GPC3 GPC5 GPCPD1 GPLD1 GPNMB GPR3 GPR75 GPR75-ASB3 GPR83 GPX1 GPX3 GRB7 GRIA4 GRM3 GRN GSDMB GSTM2 GSTM4 GSTO1 GTF2H2 GTF2IRD2 GTF3C6 GUCA1A GUCA1B H1-2 H1-4 H2AC12 H2AZ1 H2BC14 H2BC15 H2BC18 H2BC9 H3-5 H4C11 H4C3 H4C4 H4C5 HADHB HAO2 HAP1 HASPIN HCRTR1 HDAC4 HDAC8 HEATR4 HECTD1 HECTD2 HELZ2 HES6 HFE HGD HGFAC HIVEP1 HIVEP2 HLA-C HLA-DQA1 HLA-DQB1 HLA-DRB1 HLA-DRB5 HLA-E HLF HMGN5 HMX2 HNRNPH2 HNRNPU HOGA1 HORMAD2 HOXA2 HOXA3 HOXB3 HPGD HPSE HPX HRH1 HSBP1 HSBP1L1 HSD17B10 HSD17B14 HSD17B6 HSF2BP HSPB3 HSPBP1 HYAL3 IDNK IDUA IFI16 IFI27 IFI27L1 IFI44 IFI44L IFI6 IFIH1 IFIT1 IFIT2 IFIT3 IFITM1 IFITM10 IFITM3 IFITM5 IFNB1 IFNL3 IFT25 IFT70A IFTAP IGFALS IGFBP5 IGFBP6 IGFBP7 IGIP IGSF1 IGSF8 IKBKE IL12RB2 IL15RA IL16 IL17F IL17RE IL22RA1 IL34 IL40 ING3 INHBA INO80 INO80D INSC INTS6 IPCEF1 IPPK IQCN IREB2 IRF5 IRF8 IRF9 IRGM IRX4 ISG15 ISG20 ISOC1 ITGA10 ITGA9 ITGB1BP1 ITGB7 ITIH3 ITIH6 ITM2C JAML JOSD2 JUN JUNB KANSL1 KANSL2 KAT6A KCNAB3 KCND1 KCND3 KCNJ14 KCNJ6 KCNJ8 KCNK15 KCNK9 KCNS1 KCTD13 KCTD17 KDM6A KDM6B KHK KIAA0040 KIAA1614 KIF15 KIF6 KLF11 KLF2 KLF6 KLHL26 KLHL41 KLK1 KLK14 KLKB1 KLRG1 KMT2C KMT2E KRT222 KRTAP19-1 LAGE3 LAMA3 LAMC2 LAMTOR4 LAPTM4A LAT2 LCAT LCT LDHAL6B LDHC LDHD LDOC1 LGALS1 LGALS9 LHFPL4 LHX3 LHX8 LIME1 LIPA LMAN2 LMTK2 LRATD2 LRIT3 LRP1B LRPAP1 LRRC37A3 LRRC37B LRRC39 LRRC43 LRRC56 LRRC66 LSM10 LSM3 LSM7 LSMEM1 LSS LTBP2 LXN LYG1 LYNX1 LYRM7 LYRM9 LYSMD1 LZTS1 MAB21L3 MAGEB2 MAGEE1 MAGEH1 MAGIX MANF MAP1LC3A MAP3K12 MAP3K14 MAP3K19 MAP3K4 MAP3K7CL MAPK13 MAPRE2 MARCKSL1 MARVELD1 MASP2 MBLAC1 MBP MCFD2 MCM9 MCTS2 MDH1 MDH1B MEA1 MED11 MED15 MED20 MED26 MEF2D MEIG1 MEIOB MEIOC MEP1B MESP1 METTL27 MFGE8 MGAM MGST1 MGST2 MICOS10 MICOS13 MIEN1 MINAR1 MLANA MLC1 MLEC MLLT11 MLNR MMP13 MMP24OS MNMIP1 MOBP MOK MORC3 MORN1 MORN2 MOSPD3 MPDU1 MPP4 MRC1 MRPL27 MRPL33 MRPL41 MRPS6 MRTFB MSRA MT1F MT1G MT1X MTCL1 MTCL2 MTCP1 MTF1 MTF2 MTHFD1L MTHFS MTMR9 MX2 MYADML2 MYBPC2 MYC MYDGF MYH15 MYH3 MYLK2 MYO15A MYO19 MYO3A MYOD1 MYOM1 MYOZ3 MYPN MYRFL MYSM1 MZT2A N4BP2L1 NAA16 NAA38 NAIP NBDY NBPF10 NBPF11 NBPF12 NBPF14 NBPF20 NCKAP5L NCOA6 NDRG2 NDUFA1 NDUFA2 NDUFA5 NDUFA8 NDUFAB1 NDUFAF8 NDUFB1 NDUFB10 NDUFB11 NDUFB2 NDUFB3 NDUFB6 NDUFB8 NDUFC1 NDUFC2 NDUFS5 NDUFS6 NEB NECTIN4 NEDD8 NEFL NEFM NEK10 NEK11 NET1 NEUROD2 NFASC NFATC2 NFKBIZ NHERF1 NHLH1 NICOL1 NLGN3 NLRC4 NLRP1 NLRP14 NMB NME1 NME9 NOCT NOL9 NOMO3 NOP10 NOS2 NPAS2 NPAS3 NPC1L1 NPC2 NPEPL1 NPIPB11 NPIPB3 NPIPB6 NPIPB9 NPM2 NPR2 NPR3 NPTX2 NPY NQO1 NR1H4 NR4A1 NR4A3 NRG4 NRGN NRL NRSN2 NRXN2 NSDHL NTNG2 NUAK2 NUMBL NUP214 NUTF2 NVL NXF3 NXT2 OAS1 OAS2 OAS3 OAT OAZ1 ODAD4 ODC1 OLFML1 OLFML3 ORC1 ORMDL2 OST4 OTOGL OTOP2 OTUD1 OTUD3 OVGP1 OXER1 OXTR P2RX1 PAIP2 PAPOLG PAQR8 PARK7 PARP1 PARP10 PARP12 PBXIP1 PCCA PCDH18 PCDHB11 PCDHB15 PCDHGC3 PCDHGC4 PCF11 PCGF6 PCLAF PCYOX1 PCYT1B PDE10A PDE1A PDE4C PDE4D PDE6D PDHB PDK2 PDSS1 PDXDC1 PDZD11 PEBP1 PER2 PET100 PEX11G PEX3 PEX39 PEX5L PFDN2 PFN1 PGC PGK1 PGRMC1 PGRMC2 PHACTR3 PHAF1 PHB1 PHC3 PHF12 PHF21B PHF24 PHIP PHLDB3 PHLPP1 PHPT1 PI15 PIBF1 PIEZO1 PIGK PIGM PIN1 PIP5K1B PIP5KL1 PITPNM3 PKD1L1 PKD1L3 PKIB PKIG PLA2G4C PLAAT3 PLAC8L1 PLCB2 PLCXD2 PLD3 PLD4 PLEKHB1 PLEKHD1 PLEKHM2 PLEKHS1 PLIN1 PLLP PLP1 PLPP2 PLS3 PMEPA1 PMFBP1 PMVK PNKD PNP POGZ POLD4 POLE4 POLR2F POLR2G POLR2L POMC POMK POU2F2 PPARGC1B PPCDC PPEF2 PPFIA3 PPIC PPM1D PPM1N PPP1R1A PPP1R1C PPP1R3F PPP1R3G PPP2R2D PPP2R5C PPRC1 PPT1 PRADC1 PRAG1 PRAM1 PRDM1 PRDM15 PRDX1 PRDX2 PRDX3 PRICKLE2 PRKAG1 PRKAR1B PRKCE PRORP PRPF39 PRPS1 PRR13 PRR3 PRR35 PRR5L PRRG2 PRSS16 PRSS37 PRUNE2 PSAP PSD4 PSMA2 PSMA5 PSMB5 PSMB6 PSMD10 PSMD4 PSME2 PTAFR PTBP2 PTCD1 PTCH2 PTGES3L PTMS PTPA PTPN21 PTPN22 PTPRE PTPRJ PTRHD1 PVR PXDNL PXMP4 PYGM QDPR QPCT RAB11A RAB12 RAB1B RAB26 RAB37 RAB40A RABGAP1L RABGEF1 RABL2B RAD52 RAET1G RALB RAMP1 RANBP17 RANBP3L RAPSN RARA RASA2 RASD1 RASD2 RASGEF1B RASGRP1 RASIP1 RASSF4 RASSF6 RBAK RBBP6 RBKS RBM27 RBM33 RBM8A RBP5 RC3H1 RCAN2 REC8 REEP6 REL RELB REPS2 REV1 REV3L REX1BD RFX1 RFX3 RGPD3 RGPD6 RGS17 RHBDF2 RHBDL1 RHOB RICTOR RIGI RILPL1 RIMKLA RIMS4 RIN1 RIOK3 RIOX1 RIPK4 RIPOR3 RLF RMI2 RNASEH2A RNASEH2C RND2 RND3 RNF111 RNF183 RNF208 RNF213 RNF223 RNF24 RNF5 ROM1 ROMO1 RORA RPL26L1 RPL39L RPL3L RPL41 RPS9 RREB1 RRH RRN3 RRP12 RSAD2 RSBN1 RSPH1 RSPH10B RSPH14 RSPH4A RSPH6A RSPH9 RTL8C RTN3 RTTN RUNX1 S100A10 S100A11 S100A14 S100A4 SAA2 SACK1C SACK1G SALL3 SAMD4A SAMD5 SAMD9 SAXO4 SAXO5 SBSN SC5D SCAF4 SCAPER SCGB3A1 SCN11A SCN9A SCUBE2 SDC2 SDCBP SDCCAG8 SDF2L1 SDHAF3 SDS SDSL SECTM1 SELENOM SELPLG SEMA7A SERF2 SERINC2 SERPINA5 SERPINB1 SERPINB8 SERPINC1 SERPINF1 SERPING1 SERPINH1 SERPINI1 SETD1B SETD2 SETDB1 SF3B5 SFSWAP SGK2 SH2D2A SH2D3C SH3BGRL3 SH3BP4 SH3RF1 SH3YL1 SHANK2 SHD SHISAL2B SIDT2 SIK3 SIMC1 SKAP2 SKOR1 SKP1 SLA2 SLC13A3 SLC15A1 SLC16A13 SLC16A3 SLC16A6 SLC16A9 SLC17A8 SLC22A1 SLC22A14 SLC22A15 SLC22A17 SLC22A5 SLC23A1 SLC25A11 SLC25A12 SLC25A20 SLC25A48 SLC25A53 SLC26A1 SLC26A4 SLC35D2 SLC35D3 SLC37A2 SLC38A8 SLC39A5 SLC3A1 SLC45A1 SLC48A1 SLC4A4 SLC51A SLC52A3 SLC5A1 SLC5A11 SLC5A2 SLC5A3 SLC6A20 SLC71A1 SLC7A10 SLC7A3 SLC7A9 SLC8A2 SLC9A3 SLC9A9 SLCO2B1 SLCO4C1 SLIRP SMIM22 SMIM24 SMIM45 SMN1 SMPD3 SMPDL3B SMUG1 SNAPC4 SNCAIP SNCB SNIP1 SNORC SNRNP25 SNRPD2 SNRPG SNX2 SOWAHD SOX18 SOX2 SOX30 SOX4 SOX5 SOX6 SOX9 SP110 SPARC SPATA2 SPATA31H1 SPCS2 SPDYA SPDYC SPI1 SPIB SPINK2 SPINK5 SPMIP6 SPOCD1 SPOCK2 SPON2 SPR SPRED1 SPRED2 SPRED3 SPRYD7 SPX SRP14 SRP9 SRRM1 SSC5D SSPN SSUH2 ST3GAL1 ST3GAL3 ST6GALNAC1 ST6GALNAC3 ST6GALNAC6 ST8SIA5 STAC3 STARD13 STEAP1 STMN1 STOM STUM SUGCT SULT1A1 SULT2B1 SUMO2 SUPV3L1 SUZ12 SWI5 SWSAP1 SYNC SYNE4 SYNGAP1 SYNGR2 SYT5 SYTL3 TAF7L TAF9B TAGLN TAS2R4 TAT TAX1BP3 TBC1D22B TBC1D9 TBX10 TBX15 TBX19 TBXA2R TBXT TCAP TCEAL4 TCEAL7 TCIM TCP10L TCTA TECR TECTA TEKT3 TENT4B TESC TEX22 TEX36 TF TFAP2E TFPI2 TFRC TG TGFB1I1 TGFB2 TGM7 THAP8 THBS2 THEM6 THNSL1 TIAM2 TICAM2 TICRR TIGD1 TIMM13 TIMM8B TIMP2 TK1 TKFC TLCD1 TLCD4-RWDD3 TMBIM6 TMED9 TMEM106A TMEM117 TMEM134 TMEM141 TMEM143 TMEM14A TMEM14B TMEM160 TMEM200C TMEM221 TMEM230 TMEM236 TMEM35A TMEM37 TMEM50A TMEM50B TMEM59 TMEM86A TMPRSS9 TMSB10 TMSB15A TMSB4X TMT1B TNFAIP3 TNFRSF1A TNNC1 TNNI3 TNNT1 TNRC6A TNRC6C TOGARAM1 TOR4A TPD52L2 TPH1 TPI1 TPMT TPP1 TRABD2B TRADD TRAF3 TRAPPC2L TRAPPC6A TREX1 TRHDE TRIB1 TRIM11 TRIM43B TRIM49 TRIM75 TRIP11 TRIQK TRMT2B TRMT44 TRPS1 TRPV2 TSC22D3 TSFM TSPAN10 TSPAN6 TSR3 TTC24 TTC7B TTLL1 TTLL11 TUBA1A TUBA8 TVP23A TXK TXLNG TXNIP TYW1 TYW1B UBA2 UBA7 UBAP1L UBB UBE2D4 UBE3C UBL4B UBL5 UBR1 UBR4 UCHL1 UCP3 UHRF2 UNC13D UNC5CL UQCR10 UQCRH UQCRQ UROD USP15 USP42 USP47 UTP20 UVRAG VAMP8 VCPKMT VDAC3 VGLL2 VIRMA VMAC VN1R1 VSTM5 VSX2 VWA5A VWCE VXN WAC WAS WBP2 WDR37 WDR43 WDR7 WEE1 WFDC2 WFIKKN1 WNK3 WNK4 XKR7 YOD1 ZACN ZBTB17 ZBTB20 ZBTB43 ZBTB7A ZC3H11D ZC3H12A ZC3H3 ZC3H4 ZC3HAV1 ZCCHC17 ZCCHC18 ZCWPW1 ZDHHC11 ZEB2 ZFP2 ZFP37 ZFX ZGRF1 ZIK1 ZMAT1 ZMAT5 ZNF114 ZNF121 ZNF14 ZNF143 ZNF155 ZNF16 ZNF17 ZNF180 ZNF184 ZNF200 ZNF202 ZNF211 ZNF217 ZNF223 ZNF225 ZNF236 ZNF250 ZNF264 ZNF274 ZNF280D ZNF3 ZNF304 ZNF317 ZNF319 ZNF335 ZNF34 ZNF354C ZNF367 ZNF398 ZNF407 ZNF416 ZNF418 ZNF426 ZNF432 ZNF441 ZNF460 ZNF462 ZNF473 ZNF474 ZNF485 ZNF510 ZNF532 ZNF543 ZNF547 ZNF551 ZNF557 ZNF562 ZNF57 ZNF577 ZNF583 ZNF585A ZNF593 ZNF594 ZNF596 ZNF599 ZNF607 ZNF613 ZNF614 ZNF615 ZNF627 ZNF649 ZNF671 ZNF675 ZNF699 ZNF724 ZNF746 ZNF764 ZNF77 ZNF773 ZNF79 ZNF8 ZNF805 ZNF827 ZNF843 ZNF850 ZNF883 ZNFX1 ZNRF3 ZSCAN10 ZSCAN20 ZSWIM6 ZZEF1

Column: mmc3.xlsx-Sheet1-Table_S12
Genes (306): ACTB ACTN2 ACTR2 ACVRL1 AGO2 AKAP17A ANKRD1 ANXA2 APOE ARID1A ARID2 ARID4B ASXL3 ATF3 BACH2 BCL6B BEND3 BICRA BRD1 BRD2 BRPF1 CALR CAV1 CCND1 CCND3 CCNL1 CCPG1 CD74 CDK2 CDKN2A CHD1 CHD2 CHD7 CKS1B COPS2 CPEB3 CREB5 CREBBP CSRNP1 CXCL10 DDX20 DHX36 DTX3L DYRK1A E2F3 EAF2 ECM1 EDNRB EGF EGR1 EGR3 EPC1 EPCAM ESRRB ESX1 ETV7 EYA1 FLCN FOS FOSB FOSL1 FOSL2 FOXC2 FOXJ3 FOXO3B GCM1 GLIS3 GLMP GLRX2 GON4L GTF2H2 GTF2IRD2 H1-2 H1-4 H2AZ1 HDAC4 HDAC8 HELZ2 HES6 HIVEP1 HIVEP2 HLA-DRB1 HLF HMGN5 HMX2 HOXA2 HOXA3 HOXB3 HSBP1 IFI16 IFI27 IGSF1 IL17F ING3 INO80 INO80D IRF5 IRF8 IRF9 IRX4 ITGB1BP1 JUN JUNB KANSL1 KANSL2 KAT6A KDM6B KLF11 KLF2 KLF6 KMT2C KMT2E LAGE3 LHX3 LHX8 LIME1 MAGEB2 MAGEE1 MAGEH1 MAP3K12 MED11 MED15 MED20 MED26 MEF2D MESP1 MLLT11 MTF1 MTF2 MYC MYDGF MYOD1 MYRFL MYSM1 NAA16 NCOA6 NEDD8 NEUROD2 NFATC2 NHLH1 NPAS2 NPAS3 NR1H4 NR4A1 NR4A3 NRL PARK7 PARP1 PBXIP1 PCGF6 PER2 PFN1 PHB1 PHF12 PHIP PIN1 PKIG POGZ POMC POU2F2 PPARGC1B PPRC1 PRDM1 PRDM15 PSMD10 PTAFR PTMS RARA RBAK REL RELB RFX1 RFX3 RIGI RLF RNF111 RORA RREB1 RRN3 RUNX1 S100A10 SALL3 SDCBP SETD2 SF3B5 SKOR1 SLA2 SNIP1 SOX18 SOX2 SOX30 SOX4 SOX5 SOX6 SOX9 SP110 SPI1 SPIB SPX SUMO2 SUZ12 TAF9B TBX10 TBX15 TBX19 TBXT TCP10L TESC TF TFAP2E TGFB1I1 TNFRSF1A TRIP11 TRPS1 TSC22D3 TXK TXNIP VGLL2 VSX2 WAC WAS WBP2 ZBTB17 ZBTB20 ZBTB43 ZBTB7A ZC3H12A ZEB2 ZFP2 ZFP37 ZFX ZIK1 ZNF114 ZNF121 ZNF14 ZNF143 ZNF155 ZNF16 ZNF17 ZNF180 ZNF184 ZNF202 ZNF211 ZNF217 ZNF223 ZNF225 ZNF236 ZNF250 ZNF264 ZNF274 ZNF280D ZNF3 ZNF304 ZNF317 ZNF319 ZNF335 ZNF34 ZNF354C ZNF367 ZNF398 ZNF407 ZNF416 ZNF418 ZNF426 ZNF432 ZNF441 ZNF460 ZNF462 ZNF473 ZNF485 ZNF510 ZNF543 ZNF547 ZNF551 ZNF557 ZNF562 ZNF57 ZNF577 ZNF583 ZNF585A ZNF593 ZNF594 ZNF596 ZNF599 ZNF607 ZNF613 ZNF614 ZNF615 ZNF627 ZNF649 ZNF671 ZNF675 ZNF699 ZNF724 ZNF746 ZNF764 ZNF77 ZNF773 ZNF79 ZNF8 ZNF805 ZNF827 ZNF850 ZNF883 ZSCAN10 ZSCAN20

Column: mmc4.xlsx-Sheet1-Table_S13
Genes (177): ABHD4 ACADL ACAT1 ACAT2 ADH5 ADHFE1 AFG2A ALDH4A1 AMACR ARID4B ATCAY ATP2A1 ATP5IF1 ATP5MC1 ATP5MC3 ATP5ME ATP5MF ATP5MJ ATP5MK ATP5PD ATP5PF ATPSCKMT BAD BBOX1 BCAP31 BCKDHB BCO2 BID BOLA1 BSG CASQ1 CDKN2A CHCHD7 CISD1 CKMT1A CLIC4 COA3 COX14 COX5B COX6A1 COX6B1 COX6C COX7A2L COX7C COX8A COXFA4 CSKMT CYCS CYP11A1 CYP1B1 CYP27B1 CYP2E1 DGUOK DHFR2 DHX36 DLD DUSP18 DYNLL1 ECHS1 ERCC6L2 ETFA ETFB FAM162A FBXW7 GCDH GLRX GLRX2 GLYAT GPX1 HADHB HAP1 HIVEP1 HMGN5 HOGA1 HSD17B10 IFI27 IFI27L1 IFI6 IFIH1 IFIT3 IKBKE IQCN IREB2 IRGM KCNJ8 LDHD LYRM7 MGST1 MICOS10 MICOS13 MRPL27 MRPL33 MRPL41 MRPS6 MSRA MTHFD1L MTHFS MX2 MYC MYO19 NDUFA1 NDUFA2 NDUFA5 NDUFA8 NDUFAB1 NDUFAF8 NDUFB1 NDUFB10 NDUFB11 NDUFB2 NDUFB3 NDUFB6 NDUFB8 NDUFC1 NDUFC2 NDUFS5 NDUFS6 NOCT NR4A1 NRGN OAS1 OAT PARK7 PARP1 PCCA PCF11 PDHB PDK2 PET100 PFDN2 PHB1 PIN1 PLA2G4C PLAAT3 PNKD PPARGC1B PRDX3 PRKCE PRORP PTCD1 RNF5 ROMO1 RSAD2 SDHAF3 SDS SLC25A11 SLC25A12 SLC25A20 SLC25A48 SLC25A53 SLIRP SOX4 STARD13 STOM SUGCT SUPV3L1 TAT TFRC TIMM13 TIMM8B TMBIM6 TMEM143 TMEM14A TMEM14B TNFRSF1A TRAF3 TRMT2B TSFM UBB UCP3 UQCR10 UQCRH UQCRQ USP15 VDAC3 ZNF217 ZNF607

Column: mmc5.xlsx-Sheet1-Table_S16
Genes (272): ACSBG1 ACVRL1 ADAMTS6 ADAR ADGRA3 AGAP1 AGRN AMN ANGPTL1 APOBEC3D APOBEC3F APOBEC3G APOL1 APOL2 APOL3 APOL6 ARB2A ATPSCKMT AXL B2M BATF2 BCO1 BIRC3 BLZF1 BST2 BTN3A1 BTN3A2 BTN3A3 C17orf67 C2CD4A C5 CACNA1I CASP7 CCND1 CCR4 CD274 CEACAM1 CEACAM20 CERK CHMP5 CHST1 CMPK2 CMTM4 CNP CNTN1 COL14A1 CSAG3 CSF1 CTSS CXCL1 CXCL10 CXCL11 CXCL16 CYP2J2 DDX60 DHX58 DNAJC15 DNPEP DTX3L DUSP5 EDIL3 EGR1 EHD4 EIF2AK2 EPSTI1 ERAP2 ETV6 ETV7 FAABTP FAM171A1 FAM174B FBXO39 FBXO6 FGR FNDC11 FOSB FOXA1 FRMD1 GBP1 GBP2 GBP3 GBP4 GCNT4 GET1 GMPR GPLD1 GRINA HBS1L HDX HELZ2 HERC5 HERC6 HES4 HLA-B HLA-C HLA-E HSH2D HSPB9 IDO1 IFI16 IFI27 IFI35 IFI44 IFI44L IFI6 IFIH1 IFIT1 IFIT2 IFIT3 IFIT5 IFITM1 IFITM2 IFITM3 IFNB1 IFNL1 IFNL2 IFNL3 IL15 IL15RA IL4I1 IRF1 IRF2 IRF7 IRF9 ISG15 ISG20 ITGA8 KCNB2 KCNS1 KRT17 LAMP3 LAP3 LGALS3BP LGR5 LNP1 LRRTM2 MAK MAP2 MDGA1 MFSD12 MOB3C MOV10 MT2A MTURN MX1 MX2 MYD88 NCOA7 NEDD9 NEURL3 NKX3-1 NLRC5 NMI NOD2 NR4A3 NT5C3A NT5DC2 NTNG2 OAS1 OAS2 OAS3 OASL OGFR PARP10 PARP9 PATL2 PAX2 PCDHGA11 PDZD2 PFKFB4 PHF11 PIK3AP1 PLAAT4 PLEKHA4 PLSCR1 PML PNPT1 PPM1K PRKCA PRKD2 PSMB9 PSME1 PSME2 RABGAP1L RASGRP3 RBCK1 RBM43 REC8 REEP1 REPS2 RET RFLNB RFX6 RGS4 RIGI RIMS2 RNF213 RNF43 RSAD2 RTP4 RUFY4 SAMD9 SAMD9L SAMHD1 SECTM1 SERPING1 SHFL SHISA5 SIDT1 SIX3 SLC12A7 SLC15A3 SLC2A12 SLC6A13 SLFN5 SMTNL1 SNAP91 SOCS1 SP100 SP110 SP140L SPATS2L SPMIP5 SPSB1 STARD5 STAT1 STAT2 STYK1 SUMF1 SYNPO2 SYT16 TAP2 TBL1X TDRD7 TLDC2 TLR1 TLR3 TMEM100 TMEM140 TMEM168 TMEM170B TMEM229B TMEM62 TNFAIP3 TNFRSF10D TNFSF10 TNMD TNS1 TRANK1 TRIM14 TRIM21 TRIM22 TRIM25 TRIM26 TRIM38 TRIM5 TRIM56 TRIM6 TRIM69 TYMP UBA7 UBE2L6 UNC93B1 USP18 WDFY4 XAF1 XRN1 ZC3HAV1 ZCCHC2 ZMAT3 ZNF350 ZNFX1

Column: mmc6.xlsx-Sheet1-Table_S17
Genes (44): ADAR APOBEC3D APOBEC3F APOBEC3G BST2 DDX60 DHX58 DTX3L EIF2AK2 HERC5 IFI16 IFI27 IFI6 IFIH1 IFIT2 IFIT3 IFIT5 IFNL1 IFNL2 IFNL3 IRF7 ISG20 MX1 MX2 MYD88 NLRC5 OAS1 OAS2 OAS3 OASL PARP9 PML RIGI RSAD2 SAMHD1 SHFL TLR3 TRIM22 TRIM25 TRIM5 TRIM56 UNC93B1 ZC3HAV1 ZNFX1
